Paper: PMC6819084 (part 1 of 2)
Gene lists read by software from the paper's tables and supplementary files (Rummagene). Names were converted to human gene symbols, whatever the organism studied; row order is not kept.

Column: elife-47013-supp2.xlsx-IPA_mono_upstream-Ingenuity_Pathway_Analysis_of_purified_monocytes_differentially_expressed_genes_in_patients_with_active_TB_vs_healthy_controls_from_Berry_et_al
Caption: al., 2013; Naranbhai et al., 2015; Novikov et al., 2011; Scriba et al., 2017 (**Supplementary file 2**)  Systems analysis (Ingenuity Pathway Analysis and Gene Set Enrichment Analysis) of cohorts of healthy controls, patients with latent TB, active TB, disseminated TB, overlap with IL6/STAT3 signaling and myeloid development
Genes (28): CEBPA, CSF2, CSF3, GATA3, IFNA2, IFNB1, IFNG, IL10, IL10RA, IL1B, IL4, IL6, IL6R, IL6ST, IRF1, IRF3, IRF8, IRF9, JAK1, JAK2, KIT, RIGI, SOCS1, SOCS3, STAT1, STAT2, STAT3, STAT5A

Column: elife-47013-supp2.xlsx-GSEA_Berry_TB-Unnamed_1
Genes (329): ABCA1, ABCA13, ADM, AFF1, AHSP, AIM2, AJAP1, AK4, AK5, ALAS2, ANKDD1A, ANKRD22, ANXA3, APOL1, APOL2, APOL4, APOL6, AQP10, ASGR2, ASPHD2, ASPRV1, ATF3, ATP8A2, AZU1, BATF2, BCAM, BCAT1, BEND7, BHLHE41, BMAL2, BMX, BOLA2B, BPI, BTNL9, C1QA, C1QB, C1QC, C1QTNF3, C2, C3AR1, CACNA1E, CALHM6, CAMP, CASP5, CCL23, CCL4L2, CCR9, CD177, CD209, CD274, CD300LD, CDCP1, CEACAM1, CEACAM6, CEACAM8, CENPK, CETP, CHPT1, CIMAP1B, CLEC4D, CLEC6A, CMPK2, COCH, COL17A1, COL4A3, COL5A3, CRISP3, CXCL10, CYB561, CYP26B1, DDX60, DDX60L, DEFA1, DEFA3, DEFA4, DEGS2, DHRS9, DOCK4, DOK7, DRC8, DSC2, DUSP2, DUSP3, DYSF, ELANE, EML5, EML6, EPB41L3, EPSTI1, ESPN, ETV7, EXOC3L1, FAM167A, FAM20A, FBLN2, FBXO6, FCGBP, FCGR1A, FCGR3B, FLVCR2, FN1, FRMD3, FZD5, G0S2, GADD45G, GAS6, GASK1B, GBP1, GBP2, GBP3, GBP4, GBP5, GBP6, GCH1, GDF7, GGT5, GK, GM2A, GPR84, GRAMD1B, GRIN3A, GSTM3, GYPB, H2BC12, H2BC18, H4C8, HBD, HBG1, HP, HPCAL4, HRK, HS3ST1, IDO1, IFI27, IFI35, IFI44, IFI44L, IFI6, IFIH1, IFIT2, IFIT3, IFITM1, IFITM3, IGF2BP3, IL15, IL15RA, IL27, IRF1, IRF7, ISG15, ISM1, ITGA2B, ITGA7, JAK2, KCNJ15, KCNJ2, KCNMA1, KIR3DL2, KLC3, KLF5, KLHDC7B, KLHDC8B, KLKB1, KLRC2, KNDC1, KREMEN1, KRT1, LAMP3, LAP3, LCN2, LCN8, LEF1, LGALS3BP, LHFPL2, LILRB4, LIMK1, LIMK2, LIPN, LPL, LRRK2, LRRN1, LRRN3, LTF, LY6E, LYPD2, MAP7, MARCO, MED12L, MMP28, MMP8, MMP9, MMRN1, MOV10, MPO, MS4A4A, MSR1, MSRB2, MT2A, MUC1, MXRA8, MYL9, MYOF, NAIP, NINL, NOG, NPAS2, NRN1, NSG1, NTNG2, OAS1, OAS2, OAS3, OASL, OLFM4, OLR1, OSM, OTOF, P2RY14, P2RY6, PARP14, PARP9, PDCD1LG2, PDE9A, PEG10, PGLYRP1, PIK3AP1, PLAAT5, PLEK2, PLSCR1, PLXNB3, PML, PODN, PROS1, PRRG4, PRRT2, PRTN3, PRUNE2, PSMB9, PSTPIP2, RAB20, RAB6B, RAP1GAP, REG4, RHBDF2, RHCE, RMI2, RNF213, RPS26, RSAD2, RTP4, RUFY4, S100A12, S100A8, S100A9, S100B, SAMD14, SAMD4A, SAMD9L, SCARF1, SCO2, SDC1, SDC2, SDC3, SECTM1, SELENBP1, SERPINB10, SERPING1, SIGLEC1, SIGLEC11, SIGLEC5, SIGLEC8, SLAMF8, SLC16A11, SLC26A8, SLC49A3, SLC4A1, SLC6A12, SLC6A8, SLC6A9, SMARCD3, SNCA, SOCS1, SOCS3, SORT1, SPATC1, SPATS2L, SPNS3, SPTB, STAT1, STAT2, STX11, SUCNR1, TAP1, TAP2, TCN2, TFEC, TGM2, TIFA, TIMM10, TLR5, TMEM140, TMEM150B, TMEM51, TMEM92, TMT1B, TNFAIP6, TNFSF10, TNFSF13B, TNFSF15, TPPP, TRIM22, TRIM6, TRPV4, TSPEAR, TTC24, TYMP, UBE2L6, VAMP5, WARS1, WDFY1, XAF1, XCR1, XK, XRN1, ZBP1, ZDHHC19, ZNF365, ZNF391, ZNF662

Column: elife-47013-supp2.xlsx-TF_Berry_TB-Unnamed_1
Genes (330): ABCA1, ABCA13, ADM, AFF1, AHSP, AIM2, AJAP1, AK4, AK5, ALAS2, ANKDD1A, ANKRD22, ANXA3, APOL1, APOL2, APOL4, APOL6, AQP10, ASGR2, ASPHD2, ASPRV1, ATF3, ATP8A2, AZU1, BATF2, BCAM, BCAT1, BEND7, BHLHE41, BMAL2, BMX, BOLA2B, BPI, BTNL9, C1QA, C1QB, C1QC, C1QTNF3, C2, C3, C3AR1, CACNA1E, CALHM6, CAMP, CASP5, CCL23, CCL4L2, CCR9, CD177, CD209, CD274, CD300LD, CDCP1, CEACAM1, CEACAM6, CEACAM8, CENPK, CETP, CHPT1, CIMAP1B, CLEC4D, CLEC6A, CMPK2, COCH, COL17A1, COL4A3, COL5A3, CRISP3, CXCL10, CYB561, CYP26B1, DDX60, DDX60L, DEFA1, DEFA3, DEFA4, DEGS2, DHRS9, DOCK4, DOK7, DRC8, DSC2, DUSP2, DUSP3, DYSF, ELANE, EML5, EML6, EPB41L3, EPSTI1, ESPN, ETV7, EXOC3L1, FAM167A, FAM20A, FBLN2, FBXO6, FCGBP, FCGR1A, FCGR3B, FLVCR2, FN1, FRMD3, FZD5, G0S2, GADD45G, GAS6, GASK1B, GBP1, GBP2, GBP3, GBP4, GBP5, GBP6, GCH1, GDF7, GGT5, GK, GM2A, GPR84, GRAMD1B, GRIN3A, GSTM3, GYPB, H2BC12, H2BC18, H4C8, HBD, HBG1, HP, HPCAL4, HRK, HS3ST1, IDO1, IFI27, IFI35, IFI44, IFI44L, IFI6, IFIH1, IFIT2, IFIT3, IFITM1, IFITM3, IGF2BP3, IL15, IL15RA, IL27, IRF1, IRF7, ISG15, ISM1, ITGA2B, ITGA7, JAK2, KCNJ15, KCNJ2, KCNMA1, KIR3DL2, KLC3, KLF5, KLHDC7B, KLHDC8B, KLKB1, KLRC2, KNDC1, KREMEN1, KRT1, LAMP3, LAP3, LCN2, LCN8, LEF1, LGALS3BP, LHFPL2, LILRB4, LIMK1, LIMK2, LIPN, LPL, LRRK2, LRRN1, LRRN3, LTF, LY6E, LYPD2, MAP7, MARCO, MED12L, MMP28, MMP8, MMP9, MMRN1, MOV10, MPO, MS4A4A, MSR1, MSRB2, MT2A, MUC1, MXRA8, MYL9, MYOF, NAIP, NINL, NOG, NPAS2, NRN1, NSG1, NTNG2, OAS1, OAS2, OAS3, OASL, OLFM4, OLR1, OSM, OTOF, P2RY14, P2RY6, PARP14, PARP9, PDCD1LG2, PDE9A, PEG10, PGLYRP1, PIK3AP1, PLAAT5, PLEK2, PLSCR1, PLXNB3, PML, PODN, PROS1, PRRG4, PRRT2, PRTN3, PRUNE2, PSMB9, PSTPIP2, RAB20, RAB6B, RAP1GAP, REG4, RHBDF2, RHCE, RMI2, RNF213, RPS26, RSAD2, RTP4, RUFY4, S100A12, S100A8, S100A9, S100B, SAMD14, SAMD4A, SAMD9L, SCARF1, SCO2, SDC1, SDC2, SDC3, SECTM1, SELENBP1, SERPINB10, SERPING1, SIGLEC1, SIGLEC11, SIGLEC5, SIGLEC8, SLAMF8, SLC16A11, SLC26A8, SLC49A3, SLC4A1, SLC6A12, SLC6A8, SLC6A9, SMARCD3, SNCA, SOCS1, SOCS3, SORT1, SPATC1, SPATS2L, SPNS3, SPTB, STAT1, STAT2, STX11, SUCNR1, TAP1, TAP2, TCN2, TFEC, TGM2, TIFA, TIMM10, TLR5, TMEM140, TMEM150B, TMEM51, TMEM92, TMT1B, TNFAIP6, TNFSF10, TNFSF13B, TNFSF15, TPPP, TRIM22, TRIM6, TRPV4, TSPEAR, TTC24, TYMP, UBE2L6, VAMP5, WARS1, WDFY1, XAF1, XCR1, XK, XRN1, ZBP1, ZDHHC19, ZNF365, ZNF391, ZNF662

Column: elife-47013-supp2.xlsx-TB_proteome-Plasma_proteome_analysis_selected_genes_from_Scriba_et_al_2018
Genes (18): CD163, CD34, CD38, CFB, CRP, CXCL10, CXCL9, HP, IFNAR1, IL6, IRF1, KITLG, MMP9, PLA2G2A, SERPINA1, SPTLC1, STAT1, STAT3

Column: elife-47013-supp2.xlsx-Diss_TB-Unnamed_1
Genes (768): AAMP, ABI1, ABLIM1, ACD, ACER3, ACLY, ACSL3, ACSL4, ACSS2, ACTR1B, ADAM15, ADAM9, ADAR, ADPGK, AEBP2, AFF1, AFTPH, AGFG1, AHR, AHSA1, AIM2, AKAP13, AKAP7, ALAD, ALPK1, AMFR, ANKFY1, ANKRD10, ANKRD13C, ANXA11, AOAH, AP1G1, APLP2, APOL2, APP, ARAP1, ARCN1, ARHGAP17, ARHGAP24, ARID3A, ARL5A, ARPC3, ASAP1, ASAP3, ASB3, ASGR1, ASGR2, ASPHD2, ATN1, ATP5PF, ATP6V0E2, ATP8B4, ATXN1L, AVL9, BAGE3, BAGE5, BCAS4, BCLAF3, BDP1, BEND2, BHLHE40, BIN3, BLMH, BLTP3A, BMI1, BNIP3, BOLA3, BRAF, BRSK1, BUB3, BUD13, C2, C5, C6orf62, CABIN1, CABP5, CACNA1E, CACNG6, CACYBP, CAMK1D, CAMK2D, CARNS1, CASC3, CASP1, CBX3, CBX5, CCDC102A, CCDC137, CCDC15, CCDC59, CCDC71, CCDC91, CCL4L1, CCNC, CCNT1, CCR1, CCR2, CD14, CD2, CD226, CD247, CD27, CD3E, CD44, CD5, CD6, CD69, CD79A, CD81, CD9, CD96, CDC14A, CDC37, CDC42BPA, CDC42SE1, CDC50A, CDH2, CDK2AP2, CDK5RAP2, CEACAM1, CEACAM3, CENPT, CEP135, CEP152, CEPT1, CES2, CFAP68, CGAS, CHD2, CHFR, CHI3L2, CKS2, CLASP1, CLCF1, CLCN6, CLEC1A, CLPTM1, CLSTN3, CNBP, CNN2, COPS8, CPEB3, CREB3L2, CREBBP, CRIP1, CRYM, CSNK1A1, CXCL14, CXCR5, CYBB, CYBC1, CYFIP1, CYP4F3, CYSLTR1, DAPK1, DCAF11, DCAKD, DCK, DCP2, DCUN1D4, DDX23, DDX24, DDX3X, DDX51, DDX6, DDX60L, DENND1A, DENND3, DENND4B, DEXI, DGCR6, DGLUCY, DHRS3, DHX34, DIAPH2, DIDO1, DIP2B, DISC1, DLG4, DLST, DNAAF10, DNAJC13, DNAJC24, DNAJC8, DNAJC9, DNM1L, DPP7, DPP8, DRAM1, DRAM2, DSTN, DSTYK, DTNBP1, DUSP18, DUSP3, DYRK1B, DYRK2, EBLN2, EBNA1BP2, EDEM1, EEF1B2, EID2, EIF2AK2, EIF2AK4, EIF3G, EIF4E3, EIF4G2, EIF4G3, EIF5, ELK1, ELL2, ELOVL4, EMD, ENOPH1, EOMES, EPB41, EPB41L3, EPC1, EPG5, ERP44, ETV6, EXOC1, EXOC8, EXT1, FAIM, FAM156A, FAM20C, FAM32A, FAM50B, FAM76B, FANCB, FAR1, FBL, FBXL5, FBXO3, FBXO30, FBXO41, FBXW11, FCRLA, FGD4, FKBP3, FNDC3B, FOXP1, FPR1, FRAT1, GABARAPL1, GALC, GALK2, GALNT4, GAPVD1, GAS6, GASK1B, GCC2, GCNT1, GGA3, GIT1, GJA9, GK, GLCCI1, GLCE, GNL3, GNLY, GNPDA2, GNS, GOLPH3L, GOSR1, GOSR2, GPR18, GPR183, GPX7, GRAP, GRN, GTF2A1, GTF2I, GZMK, GZMM, H4C3, HAPSTR1, HAT1, HBS1L, HCAR3, HCCS, HDAC4, HDAC7, HDHD3, HELZ, HEMK1, HERC4, HIBADH, HINT3, HIPK2, HMGA1, HMGB2, HNRNPA2B1, HNRNPK, HPSE, HS1BP3, HSPA6, IARS2, ICOS, IFFO2, IFT20, IL27RA, IL2RA, IL32, IL4R, IL6ST, ILRUN, ING3, INO80D, INPP4B, INTS3, IQCB1, IRAK3, IRF9, ITPRIPL2, JAK2, KCNH7, KCNJ15, KDM3B, KIF15, KIF1B, KIF2A, KIFAP3, KIR2DL1, KIR3DL1, KLF13, KLF7, KLF9, KLHL12, KLHL6, KLRB1, KLRC3, KLRD1, KPNA2, KPNA6, KRCC1, LAT, LBH, LCK, LCOR, LDHA, LGALS12, LHFPL2, LIME1, LMBRD1, LONRF3, LPGAT1, LRIG1, LRP1, LSM10, LSM3, LSP1, LYAR, LYG1, LYST, MAF, MAGEE1, MAGOH, MAN2A1, MANBA, MAP4K1, MAP7, MAPK14, MAPK8IP3, MARK3, MARS2, MASTL, MAX, MBNL2, MCL1, MCMBP, MCTP1, MED10, MED13, MED13L, MED15, MED6, MED8, MEF2A, MEI1, MFGE8, MIA2, MID1IP1, MKLN1, MKNK1, MLLT11, MOAP1, MOCS2, MPHOSPH10, MPP7, MRFAP1, MRFAP1L1, MRPL38, MS4A1, MS4A14, MSH2, MSL3, MTF1, MTMR4, MTPN, MTR, MTRFR, MXD4, MYBPC3, MYD88, MYOF, MYOM2, N4BP2L1, N4BP2L2, NAE1, NAGA, NAGK, NAP1L5, NAPB, NBPF1, NCAPH2, NDST2, NDUFA11, NDUFC1, NELL2, NF1, NFAT5, NFKB1, NFRKB, NHERF1, NIN, NIP7, NIPA2, NKX3-1, NMT2, NRIP1, NSF, NTNG2, OCRL, ORMDL3, OSBPL8, OSCAR, P2RX7, P2RY10, P2RY12, P4HTM, PAIP2, PAK2, PAQR6, PARL, PARP14, PARP9, PATE2, PBXIP1, PCBP4, PCF11, PDCD5, PDCD6IP, PDHB, PDK1, PEBP1, PELP1, PGAM1, PHAX, PHF11, PHIP, PHKA2, PHTF1, PIK3CD, PIK3R1, PIP4K2B, PIWIL4, PKP4, PLBD2, PLEC, PLEKHA2, PLEKHF1, PLIN2, PLXDC2, PMF1, PML, PNISR, POLR1E, POU2F2, PPARGC1B, PPDPF, PPHLN1, PPIAL4A, PPM1G, PPP1R10, PPP1R14B, PPP6R2, PRDM10, PRDM11, PRDM2, PRDX6, PRKD2, PRMT1, PRMT5, PRNP, PRPF3, PRPS1, PRR11, PRR14L, PRR7, PSMB9, PSMC5, PSME1, PTPN22, PTPRA, PTPRCAP, PTPRE, PTPRO, PTTG1IP, PVRIG, PYCR2, PYHIN1, QSOX1, RAB12, RAB24, RAB37, RAP1A, RAPGEFL1, RARS2, RASGRP1, RASSF1, RASSF5, RBM12B, RBM25, RBM3, RCBTB2, RCE1, RCN2, RERE, RFESD, RGS1, RHBDF2, RHOH, RHOT1, RIMOC1, RNF113A, RNF122, RNF213, RNF217, RNF31, ROCK1, RPA2, RPA4, RPL17, RPL22, RPL23A, RPL32, RPLP0, RPS15A, RPS6KA3, RRAGC, RRAGD, RRBP1, RREB1, RSBN1, RTL6, RUFY2, RUNX3, S100PBP, S1PR1, SAFB2, SAMD9, SAMD9L, SAP30L, SCRN3, SDAD1, SECISBP2, SEMA4B, SEMA4C, SF3A2, SF3B1, SF3B3, SH2D1A, SH2D1B, SH2D2A, SH3GLB1, SH3TC1, SIGLEC10, SKAP1, SLAIN1, SLAMF6, SLC20A1, SLC22A15, SLC25A4, SLC25A42, SLC26A8, SLC30A7, SLC35H1, SLC36A1, SLC38A10, SLC43A3, SLC6A12, SLC9A8, SLCO3A1, SLITRK4, SMAD2, SMAD7, SMARCB1, SMARCD3, SMG1, SNRPC, SNTA1, SNX30, SORT1, SP100, SPAST, SPATA13, SPOCK2, SPPL2A, SPTAN1, SPTLC1, SS18, SSBP2, ST3GAL5, STAB1, STAT1, STAT2, STAT4, STAT5B, STAU1, STEAP3, STK39, STRBP, STUB1, STX12, SUMO4, SUV39H1, SYF2, TADA2A, TAF1L, TAGAP, TAOK1, TAP2, TATDN3, TBC1D10A, TBC1D2, TBCB, TBL2, TC2N, TCEA1, TCEAL3, TCEAL8, TCL1B, TDG, TENT4B, TENT5A, TERF1, TEX9, THAP7, THOC3, TIAL1, TICAM2, TIGIT, TK2, TLE4, TLE5, TLK2, TLR2, TLR5, TLR6, TMBIM6, TMED4, TMEM131L, TMEM144, TMEM164, TMEM165, TMEM167B, TMEM170B, TMEM273, TMOD2, TMOD3, TNFAIP8, TNS3, TOMM20, TOMM40L, TOR1A, TP53BP1, TP53INP1, TP53INP2, TRAT1, TRIM14, TRIM25, TRIM37, TRIM38, TRIP12, TRIR, TRMT1L, TRMT61B, TSC22D3, TSEN15, TSPAN13, TSPAN14, TSPAN2, TSPAN3, TSPAN32, TTL, U2AF2, U2SURP, UBE2A, UBE2R2, UBN2, UFSP2, UGCG, UGGT1, UGP2, UHMK1, UPF2, UPF3A, UQCR10, USF1, USP11, USP25, USP32, USP33, UTS2, UVRAG, VAMP2, VAMP5, VAPA, VAPB, VASP, VAV3, VCAN, VEGFB, VPS13B, VPS13C, VPS45, VRK2, WAC, WASF2, WDFY1, WDFY2, WHAMM, WWP2, XAB2, XIAP, XRN1, YEATS4, YWHAZ, ZC3HAV1, ZCCHC9, ZDHHC17, ZFC3H1, ZFHX3, ZFYVE16, ZFYVE26, ZMYND8, ZNF134, ZNF22, ZNF296, ZNF329, ZNF33B, ZNF345, ZNF410, ZNF428, ZNF438, ZNF493, ZNF516, ZNF518A, ZNF544, ZNF567, ZNF792, ZNF799, ZNF81, ZNF813, ZW10, ZYG11B

Column: elife-47013-supp2.xlsx-LN_TB-Unnamed_1
Genes (725): AACS, AAGAB, ABCA6, ABCA8, ABCA9, ABCB6, ABCC4, ABL1, ABLIM3, ACACA, ACACB, ACOT13, ACSS2, ACTG2, ADAMTS1, ADCY3, ADCY7, ADH1A, ADH1B, ADH1C, ADIPOQ, AFAP1L1, AGPAT2, AGT, AGTR1, AIF1L, AKAP12, AKR1C2, AKR1C3, AKR1C4, ALDH1A2, ALDH1L1, ALDH6A1, ALKAL2, AMPH, ANG, ANGPT1, ANGPTL1, ANXA7, AOC3, AOX1, AP3M1, APCDD1, APOBEC3F, APOBEC3G, APOD, APOLD1, APTX, AQP1, AQP7, AR, ARAP2, ARHGAP22, ARHGAP30, ARHGAP44, ARHGEF17, ARPC2, ARPC3, ASB13, ASPM, ASS1, ATG3, ATN1, ATOH8, ATP2C1, ATP6V0E1, ATP9A, AURKA, BASP1, BIRC3, BMF, BOLA2, BRD4, BTAF1, BTN2A2, BTN3A2, BTN3A3, C11orf96, C14orf180, C1QTNF1, C1orf21, C2CD2, C2CD2L, C3, C3orf38, C6, CABLES1, CACNA1H, CACNA1I, CALB2, CALD1, CARD16, CASP1, CASQ2, CAV1, CAV2, CAVIN2, CCDC14, CCDC146, CCDC3, CCDC71, CCDC92, CCL2, CCL23, CD163, CD226, CD248, CD300LG, CD36, CD40LG, CD53, CD74, CD83, CDC14B, CDC42EP2, CDC50B, CDK6, CDKN1C, CDKN2B, CDO1, CEBPD, CENPF, CEP55, CHEK2, CHMP5, CHPT1, CIDEA, CIDEC, CIRBP, CKB, CKS2, CLDND1, CLEC14A, CLEC9A, CLP1, CLSTN2, CNN1, CNTFR, CNTNAP3, COCH, COL4A2, COLEC11, COX6B1, CR1, CRLF1, CRTAP, CRYAB, CSN1S1, CSNK1E, CSPG4, CSRP1, CSTF3, CTLA4, CTSF, CUL2, CXCL10, CXCR3, CYBRD1, CYGB, CYP4B1, CYYR1, DAAM2, DACT3, DBN1, DCLK1, DCXR, DDIT4, DDX51, DEPP1, DES, DGAT2, DHCR7, DHRS3, DHX29, DLGAP5, DLST, DNAJA1, DNAJC30, DOCK6, DSTN, DYNLL1, EBF2, ECRG4, EFHD1, EFNA1, EGFL7, EGFLAM, EGFR, EGR1, EHD2, ENY2, EPAS1, EPG5, EPHB4, EPSTI1, ERBB2, ERRFI1, EXO1, EZH2, F10, F13A1, F8, FABP4, FAM107A, FAM111A, FAM162B, FAM184B, FAM3A, FAM89A, FANCG, FASN, FASTKD1, FBLN5, FCGBP, FERMT2, FERRY3, FGF11, FGFRL1, FHL5, FKBP5, FMNL3, FNDC4, FOSB, FOXC1, FOXD1, FOXO3, FSTL3, FXYD1, FYB1, FZD4, GART, GAS6, GBP1, GBP4, GCH1, GFOD1, GFRA2, GHR, GLDN, GLRX, GLRX3, GNA11, GNG11, GPAM, GPD1, GPD1L, GPIHBP1, GPRC5C, GPT, GPT2, GPX3, GRB10, GSN, GSTM3, GSTM5, GTF2E1, GYG2, GZMB, H1-0, H1-3, H1-4, H3-3B, H6PD, HAPLN3, HCAR1, HEPACAM, HES1, HFE, HIBCH, HIPK2, HLA-B, HLA-DMB, HLA-DOA, HLA-DPA1, HLA-DRA, HLA-DRB4, HLA-F, HMMR, HOGA1, HOOK2, HOXA5, HOXB5, HOXB7, HOXC6, HOXC8, HP, HRCT1, HS3ST2, HSP90AA1, HSPA12A, HSPA8, HSPB2, HSPB6, HSPB7, HSPH1, HYAL1, ICOS, IDO1, IFT25, IGF1, IGF2BP3, IGFBP4, IGFBP6, IKBKE, IKZF3, IL21R, IL27RA, INHBB, IP6K1, IRS2, IRX3, ISM1, ITLN1, ITSN1, IVNS1ABP, IWS1, KANK2, KANK3, KCNB1, KCNIP3, KCNK3, KIFAP3, KLB, KLF15, KLF4, KLF9, KLHL6, KMO, KRT19, KYNU, LAMA2, LAMA3, LAMA5, LAMB1, LAMC1, LAMTOR3, LARP6, LCN6, LCP1, LDOC1, LEO1, LEP, LGALS12, LGALS2, LGALS9, LGALS9B, LGI4, LIPE, LMO3, LMOD1, LONP2, LPIN2, LPL, LPP, LPXN, LRFN3, LRG1, LRP3, LRP5, LSR, LTBP4, LYSMD2, LYVE1, M6PR, MAD2L1BP, MAF, MAMDC2, MAMLD1, MANSC1, MAOA, MAP1B, MAP3K6, MAPK10, MAPK3, MAPK7, MAT2A, MCHR2, MCOLN1, ME2, MED7, MEIS1, MEIS2, MELK, MESP1, MFAP1, MFGE8, MGLL, MGST1, MID2, MIER1, MITD1, MLXIPL, MNDA, MOCS1, MPDU1, MPST, MRAP, MRPL32, MSLN, MSX1, MT1M, MTA2, MTHFD1L, MXD4, MXRA7, MYCBP, MYD88, MYH11, MYL9, MYO7B, MYOC, NACAD, NCAPG, NCBP1, NDN, NDRG2, NDUFB3, NEDD9, NFIA, NFKB2, NGF, NID1, NMB, NNAT, NPY, NRAS, NUAK1, NUDT16, NUDT5, NUP50, NUSAP1, NYNRIN, ORMDL1, OSBPL9, OSR1, PAG1, PAK1, PALM, PALMD, PAN2, PARP12, PARP14, PARVA, PBK, PC, PCDH18, PCK1, PCOLCE2, PCSK5, PDE2A, PDE8B, PDGFRB, PDK4, PEG3, PELI2, PEMT, PER1, PEX11A, PGF, PGM2, PHF20, PID1, PIGF, PIK3R1, PIP4K2B, PLA2G2A, PLAAT3, PLAC9, PLAT, PLCB2, PLCXD3, PLEKHA2, PLEKHA4, PLEKHH3, PLIN1, PLSCR4, PLTP, PLVAP, PMP22, PNISR, PNP, PNPLA2, PODN, POFUT1, POLB, POLR2B, PPARG, PPDPF, PPFIBP1, PPIL3, PPL, PPP1R13B, PPP1R14A, PPP1R1A, PPP1R1B, PPP2R3C, PPTC7, PRDX6, PRELP, PRG4, PRKCSH, PRPH, PRRG4, PSMA3, PSMA4, PSMA5, PSMB9, PSMC2, PSME1, PSME2, PTGER3, PTGIS, PTH1R, PTPN22, PTPN7, PTPRE, PTPRF, PTTG1, PUS10, PWWP2B, RAB11FIP3, RAB2B, RAB7B, RABGGTB, RAC3, RAD51C, RAD54L2, RAI2, RANBP1, RASD1, RASL11A, RASL12, RBBP8, RBM18, RBMS3, RBP4, RBP7, RBPMS, RBPMS2, RCBTB2, RDH5, RELB, RERG, RERGL, RETSAT, RFTN1, RFX5, RGMA, RGS10, RGS16, RHBDF1, RHOB, RHOBTB3, RIOK2, RIT1, RNASE4, RNASEL, RNF112, RNF122, RNF126, RNF141, RNF19B, RNF8, RPL26L1, RPS27L, RPS6KA2, RRAD, RTP4, SAA1, SAA2, SAA4, SAMD3, SAMD9L, SCGB3A1, SCNN1B, SCRG1, SCUBE2, SDC2, SELENBP1, SEMA6A, SERPINA3, SESN1, SETD3, SFRP1, SFT2D1, SH3BGRL2, SHC1, SHE, SHMT1, SHPK, SIK2, SIX5, SLAMF1, SLC19A3, SLC20A1, SLC25A1, SLC25A18, SLC29A4, SLC35A1, SLC7A10, SLFN11, SLFN12, SLIT3, SLPI, SLU7, SMAP2, SMG1, SMN1, SMTN, SNRPG, SNX20, SNX21, SOCS2, SON, SORBS1, SOX13, SOX7, SPARCL1, SPOCK1, SPON1, SPRY1, SPRY4, SPTBN1, SREBF1, SRP14, SRP54, SRPX, ST3GAL5, ST6GAL1, ST6GALNAC3, STAB1, STARD3NL, STAT1, STEAP4, STON1, STOX2, SYN2, SYNPO2, TACC1, TADA2B, TBC1D16, TBC1D7, TCEAL4, TDG, TENT5B, TFPI, TGFB1I1, TGFBR2, TGFBR3, THRA, THRSP, TIFAB, TIMM10, TIMP3, TIMP4, TINAGL1, TIPRL, TJP1, TLE1, TLE2, TLN2, TLR6, TMED4, TMEM100, TMEM107, TMEM119, TMEM120A, TMEM126A, TMEM163, TMEM88, TMTC1, TNF, TNFAIP2, TNFSF13B, TNMD, TNRC6B, TOP2A, TP53BP1, TPM1, TPM2, TPR, TPRG1L, TRAFD1, TRARG1, TRIM21, TRIM24, TRNP1, TSC22D3, TSLIG3B, TSPAN6, TST, TTC39C, TTK, TTPAL, TUBA1C, TXNDC12, TYRO3, UBD, UBE2L6, UBE2W, UBE2Z, UBR1, UBXN4, UPF3B, UQCRB, VASN, VCAM1, VOPP1, VPS41, VPS45, VPS8, WASF3, WFS1, XPO5, YEATS2, ZBED3, ZBTB16, ZBTB33, ZC3H12A, ZCCHC24, ZFYVE21, ZHX3, ZNF37A, ZNF613, ZNF771
